Gene lists read by software from the paper's tables and supplementary files (Rummagene). Names were converted to human gene symbols, whatever the organism studied; row order is not kept.

Genes (10): NADSYN1 WDR11 MYSM1 ETV6 HEATR1 CGGBP1 SLC5A6 ABLIM1 RETREG2 PIKFYVE
Column: Table_13.xlsx-GTEx_analysis_for_MZT9-gene_name

Genes (16): GTF3C4 PHF11 RETREG2 SSR1 JRK ABCD4 PIKFYVE FCRLA HPS1 AGRN STK35 KIAA0040 PIEZO2 EHD1 ARHGAP45 ATG4B
Column: Table_13.xlsx-GTEx_analysis_for_MZT10-gene_name

Paper: PMC6887657 (part 3 of 3)
